Gene lists read by software from the paper's tables and supplementary files (Rummagene). Names were converted to human gene symbols, whatever the organism studied; row order is not kept.

Genes (6): LRRC59 MVB12B PBRM1 TEKT3 TIMM21 WARS2
Column: ECE3-9-4931.nxml--Gene_ID_Uni_Prot
Caption: proteins (subunit 10), multivesicular body (subunit 12B—vesicular trafficking), and a leucine‐rich repeat‐containing protein (Table **6**)  Transcripts commonly up‐ (see rows 1–7) and down‐regulated (see rows 8 and 9) by scallop larvae in each larval treatmentPF13_0198Orct2TIM21WARS2Emc10MVB12BLRRC59TEKT3PBRM1

Paper: PMC6476759
